Paper: PMC5385072
Source: Rummagene, which extracts columns of genes from supplementary tables. Genes are given as human symbols even where the study used another organism, and not in the table's order.

Column: 12885_2017_3257_MOESM4_ESM.xls-DriverGeneInfo-Table_S2_Driver_genes_and_core_pathways
Caption: 138 driver genes were reported and classified into 12 core pathways [17] (Additional file **4**)  Driver genes and core pathways. (XLS 33 kb)
Genes (138): ABL1, ACVR1B, AKT1, ALK, AMER1, APC, AR, ARID1A, ARID1B, ARID2, ASXL1, ATM, ATRX, AXIN1, B2M, BAP1, BCL2, BCOR, BRAF, BRCA1, BRCA2, CARD11, CASP8, CBL, CCND1, CDC73, CDH1, CDKN2A, CDKN2C, CEBPA, CIC, CREBBP, CRLF2, CSF1R, CTNNB1, CYLD, DAXX, DNMT1, DNMT3A, EGFR, EP300, ERBB2, EZH2, FBXW7, FGFR2, FGFR3, FLT3, FOXL2, FUBP1, GATA1, GATA2, GATA3, GNA11, GNAQ, GNAS, H3-3A, H3C2, HNF1A, HRAS, IDH1, IDH2, IKZF1, JAK1, JAK2, JAK3, KDM5C, KDM6A, KIT, KLF4, KMT2C, KMT2D, KRAS, LMO1, MAP2K1, MAP2K4, MAP3K1, MDM2, MDM4, MED12, MEN1, MET, MLH1, MPL, MSH2, MSH6, MYC, MYCL, MYCN, MYD88, NCOA3, NCOR1, NF1, NF2, NFE2L2, NKX2-1, NOTCH1, NOTCH2, NPM1, NRAS, PAX5, PBRM1, PDGFRA, PHF6, PIK3CA, PIK3R1, PPP2R1A, PRDM1, PTCH1, PTEN, PTPN11, RB1, RET, RNF43, RUNX1, SETBP1, SETD2, SF3B1, SKP2, SMAD2, SMAD4, SMARCA4, SMARCB1, SMO, SOCS1, SOX9, SPOP, SRSF2, STAG2, STK11, TET2, TNFAIP3, TP53, TRAF7, TSC1, TSHR, U2AF1, VHL, WT1

Column: 12885_2017_3257_MOESM8_ESM.xls-ReKINectOutput_MisSence-Table_S4_Details_of_the_25_missense_mutations_destroying_phosphorylation_sites
Caption: or around the phosphorylation sites (Fig. 3; Additional file 7: Figure S4; Additional file **8**)  Details of the 25 missense mutations destroying phosphorylation sites. (XLS 26 kb)
Genes (12): ARID1A, CREBBP, DAXX, DNMT1, DNMT3A, EP300, EZH2, KDM6A, NCOR1, PBRM1, SETD2, SMARCA4

Column: 12885_2017_3257_MOESM5_ESM.xls-DriverGene_Nonsynonymous_Varian-Table_S3_Mutated_driver_genes_and_variants_in_patients
Caption: these driver genes had been reported in another well-known cancer driver gene database, IntOgen [2**5**]  Mutated driver genes and variants in patients. (XLS 99 kb)
Genes (104): ABL1, ACVR1B, AKT1, ALK, APC, AR, ARID1A, ARID1B, ARID2, ASXL1, ATM, ATRX, B2M, BAP1, BCOR, BRAF, BRCA1, BRCA2, CARD11, CASP8, CBL, CDC73, CDH1, CDKN2A, CEBPA, CIC, CREBBP, CRLF2, CSF1R, CTNNB1, CYLD, DAXX, DNMT1, DNMT3A, EGFR, EP300, ERBB2, EZH2, FBXW7, FGFR2, FLT3, FUBP1, GATA1, GNA11, GNAQ, GNAS, H3-3A, H3C2, HNF1A, HRAS, IKZF1, JAK1, JAK2, JAK3, KDM5C, KDM6A, KIT, KMT2C, KRAS, LMO1, MAP2K1, MAP3K1, MDM2, MED12, MET, MLH1, MSH2, MSH6, MYC, MYCN, NCOA3, NCOR1, NF1, NF2, NFE2L2, NOTCH1, NOTCH2, NPM1, NRAS, PBRM1, PIK3CA, PIK3R1, PPP2R1A, PTCH1, PTEN, RB1, RET, SETBP1, SETD2, SF3B1, SMAD2, SMAD4, SMARCA4, SMARCB1, SMO, SPOP, STAG2, STK11, TET2, TNFAIP3, TP53, TRAF7, TSC1, U2AF1
